Paper: PMC9444403
Source: Rummagene, which extracts columns of genes from supplementary tables. Genes are given as human symbols even where the study used another organism, and not in the table's order.

Column: JO2022-3156785.nxml--No
Caption: and target structures, and the five targets were docked with their corresponding active ingredients (**Table 3**)  Docking parameters and resultsAKT1TNFTP53JUNIL-6
Genes (9): SUPT20H, C2, C6, C7, C5, C3, C9, C4A, C12orf57

Column: JO2022-3156785.nxml--Target
Caption: and target structures, and the five targets were docked with their corresponding active ingredients (**Table 3**)  Docking parameters and resultsAKT1TNFTP53JUNIL-6
Genes (5): IL6, JUN, TP53, AKT1, TNF

Column: JO2022-3156785.nxml--Target_1
Caption: and target structures, and the five targets were docked with their corresponding active ingredients (**Table 3**)  Docking parameters and resultsAKT1TNFTP53JUNIL-6
Genes (9): PTGS2, TGFB1, RELA, INS, ESR1, CASP3, IL4, HRAS, IGF1
